Paper: PMC9077328
Gene lists read by software from the paper's tables and supplementary files (Rummagene). Names were converted to human gene symbols, whatever the organism studied; row order is not kept.

Column: mmc2.xlsx-GnomAD-Gene; mmc4.xlsx-Summary-Gene; mmc3.xlsx-Summary-Gene
Caption: Supplementary data 2
Genes (15): ARID3A, ARID1A, ARID3C, KDM5D, ARID1B, ARID2, JARID2, ARID4A, KDM5B, KDM5C, KDM5A, ARID4B, ARID5B, ARID5A, ARID3B

Column: mmc2.xlsx-Constraint_Metrics-Gene
Caption: Supplementary data 2
Genes (14): KDM5C, KDM5B, ARID3A, JARID2, ARID3C, ARID3B, ARID4A, ARID4B, ARID2, ARID5A, ARID5B, KDM5D, ARID1B, ARID1A

Column: mmc2.xlsx-DECIPHER-Gene
Caption: Supplementary data 2
Genes (5): ARID4B, ARID3C, ARID5A, ARID3A, ARID4A
